Paper: PMC10177528
Gene lists read by software from the paper's tables and supplementary files (Rummagene). Names were converted to human gene symbols, whatever the organism studied; row order is not kept.

Column: cancers-15-02613.nxml--Gene
Caption: the feature of side population (SP) can be used as signatures of GSCs [17,18,19,20,21] (**Table 1**)  GSC and hypoxia-regulated signatures, genes, and pathwaysEGFRTP53 mutationIDH mutationMCT4PP2AKlf4ABCB1PTENPML
Genes (5): ABCB1, EGFR, PML, PTEN, PTPA
